Paper: PMC3396424
Source: Rummagene, which extracts columns of genes from supplementary tables. Genes are given as human symbols even where the study used another organism, and not in the table's order.

Column: v1.xml-Table_1-Chemokine
Genes (48): CCL1 CCL11 CCL13 CCL14 CCL15 CCL16 CCL17 CCL18 CCL19 CCL2 CCL20 CCL21 CCL22 CCL23 CCL24 CCL25 CCL26 CCL27 CCL28 CCL3 CCL3L1 CCL3L3 CCL4 CCL4L1 CCL4L2 CCL5 CCL7 CCL8 CX3CL1 CXCL1 CXCL10 CXCL11 CXCL12 CXCL13 CXCL14 CXCL16 CXCL17 CXCL2 CXCL3 CXCL5 CXCL6 CXCL8 CXCL9 PF4 PF4V1 PPBP XCL1 XCL2

Column: v1.xml-Table_1-Gene_symbol
Genes (47): CCL1 CCL11 CCL13 CCL14 CCL15 CCL16 CCL17 CCL18 CCL19 CCL2 CCL20 CCL21 CCL22 CCL23 CCL24 CCL25 CCL26 CCL27 CCL28 CCL3 CCL3L1 CCL3L3 CCL4 CCL4L1 CCL4L2 CCL5 CCL7 CCL8 CX3CL1 CXCL1 CXCL10 CXCL11 CXCL12 CXCL13 CXCL14 CXCL16 CXCL17 CXCL2 CXCL3 CXCL5 CXCL6 CXCL9 PF4 PF4V1 PPBP XCL1 XCL2

Column: v1.xml-Table_2-Human_gene_symbol
Genes (21): ACKR1 ACKR3 CCR1 CCR10 CCR2 CCR3 CCR4 CCR5 CCR6 CCR7 CCR8 CCR9 CCRL2 CX3CR1 CXCR1 CXCR2 CXCR3 CXCR4 CXCR5 CXCR6 XCR1
